Paper: PMC10960929
Gene lists read by software from the paper's tables and supplementary files (Rummagene). Names were converted to human gene symbols, whatever the organism studied; row order is not kept.

Column: rbae017.nxml-Table_1-Gene
Genes (7): ACAN, COL2A1, GAPDH, ITGB1, SMAD2, SOX9, TNC
